Paper: PMC11137954
Source: Rummagene, which extracts columns of genes from supplementary tables. Genes are given as human symbols even where the study used another organism, and not in the table's order.

Column: 12967_2024_5233_MOESM2_ESM.docx-4-Symbol
Genes (12): COPA SLC25A43 RFWD3 MED1 CSPP1 LAPTM4A EPS15 MAP4K1 METTL15 KIF18B CRPPA DCAF8
